Paper: PMC12366991
Gene lists read by software from the paper's tables and supplementary files (Rummagene). Names were converted to human gene symbols, whatever the organism studied; row order is not kept.

Column: medi-104-e43882.nxml-Table_2-Gene_symbol
Genes (20): NTRK3, ADRB1, WDR5, SMARCD3, GHRHR, NR1H3, ADORA1, NONO, NCOA2, EGR3, BTG1, NOS2, CPT1A, RELB, PSPC1, PIGF, NLGN1, BHLHE41, OPN4, SIAH2

Column: medi-104-e43882.nxml-Table_7-Characteristics
Genes (9): NONO, OPN4, ADRB1, PIGF, NR1H3, BHLHE41, EGR3, BTG1, NTRK3

Column: medi-104-e43882-s001.xlsx-tableS1-GENE
Genes (282): CREM, GHRL, PPARG, LGR4, HTR7, TOP1, DRD4, FBXL22, NFIL3, AANAT, ATF5, PRF1, MTNR1B, NONO, SERPINE1, AZIN1, FBXL6, MTNR1A, RORC, RELB, GNA11, MYF6, F7, NCKAP1, FBXW7, PSPC1, TUBB3, FBXL3, HDAC3, SKP1, PPP1CC, AGRP, CUL1, NCOA6, NR2F6, HNF4A, CIART, HEBP1, EGR1, RBM4B, CHRNB2, THRAP3, TBL1X, FBXL8, SUV39H2, PROX1, KCNH7, DDC, HNRNPU, ZFHX3, ATOH7, NCOA1, MTA1, CHEK1, MYBBP1A, KLF10, GFPT1, RORA, PPP2CB, ZFR, NR3C1, HNRNPD, KCNMA1, PPP1R3C, VAPA, KLF15, TP53, NRIP1, UTS2, SIRT1, FBXW11, CARM1, PPP1CB, NTRK3, GHRH, PURA, UBE3A, RORB, PPARA, SIX3, TNFRSF11A, TPH2, NPAS2, ELOVL3, DRD1, AHCY, KMT2A, OPN4, CBX3, SRD5A1, ADRB1, HCRTR1, MED1, SIK1, CRTC2, ID4, GNAQ, PRKG2, ARNT2, CSNK1D, UTS2R, SOX14, SETX, ID2, CLOCK, CIPC, DRD3, PDE6B, GHRHR, PROK2, TGS1, PIGF, USP2, SPSB4, DYRK1A, CREBBP, CRH, DDX5, RXRA, MTOR, CREB1, MC3R, EZH2, NR1H3, MAGEL2, ARNT, PRMT5, BHLHE41, CRX, ADA, PER3, KCND2, ROCK2, TBL1XR1, OPN3, FAS, SF3A3, ADIPOQ, SLC9A3, NPY2R, LEP, EIF4G2, HDAC2, MAPK9, CRTC1, NAMPT, KDM5A, SMARCD3, JUND, PHLPP1, NR1D2, ERC2, NGFR, PPARGC1A, AVP, TH, IL6, HS3ST2, TOP2A, NCOA2, PSMA4, DHX9, USP9X, TARDBP, CRY2, ID3, ADORA1, NCOA4, PTEN, NCOR1, ATF2, ATR, KDM2A, TAB2, EGR3, UBB, CDK4, PRKCG, PAX4, GSK3B, JUN, UGP2, SIN3A, GSTP1, PTGDS, PER2, NOS2, USP7, NKX2-1, UBA52, BMAL1, FBXL17, TPH1, HELZ2, TIMELESS, ETV6, CHD9, UBC, RBM4, HNF1B, SUMO3, RPS27A, SREBF1, USP46, G0S2, BTG1, GFRA1, DNAJA1, CLDN4, CSF2, PRKDC, EP300, NMU, HDAC1, MEF2D, SIAH2, CDK1, OPN5, SFTPC, PRKAA1, OGT, SUMO1, ATF4, BHLHE40, HLA-DMA, SRRD, PROK1, SFPQ, BTRC, BTBD9, CRY1, MAPK8, IDI1, ATG7, CSNK1E, TYMS, PIWIL2, PASD1, PPP1CA, FBXL12, GSTM3, AHR, STAR, MAGED1, BMAL2, PML, STBD1, RBPMS, CARTPT, KLF9, NLGN1, ADCY1, HIF1A, CCAR2, MAPK10, CST3, QKI, HERPUD1, METTL3, MEF2C, OPRL1, NAGLU, RAI1, UCP3, WDR5, MTTP, SLC6A4, DBP, CHRM1, CEBPB, HOMER1, CPT1A, PRKAA2, HCRTR2, NTRK1, DRD2, CRTC3, SUV39H1, PROKR2, CLDN5, DAZAP2, TOB1
